Paper: PMC9216622
Source: Rummagene, which extracts columns of genes from supplementary tables. Genes are given as human symbols even where the study used another organism, and not in the table's order.

Column: mmc1.docx-0-Gene_Symbol
Caption: Multimedia component 1
Genes (30): RAB43 PIP5K1C VMP1 PLIN5 PRPSAP1 TNFSF10 MTHFD1L AVP NADK PATL1 SAMD14 ANO8 ZCCHC14 ORMDL3 CNPPD1 LMOD3 SEC24D RPS9 CHRNA5 CLEC16A SLC45A4 PTDSS1 ERGIC1 BICRA APEH SAFB2 KLHL18 NACC2 CUEDC1 ZDHHC2
